Gene lists read by software from the paper's tables and supplementary files (Rummagene). Names were converted to human gene symbols, whatever the organism studied; row order is not kept.

Genes (49): AKT1 APC ARID1A ATM BRAF BRCA1 BRCA2 CBX7 CDC27 CDH1 CDKN1B CHD1 CHEK2 CSF1R CTNNB1 ERF ERG FANCA FOXA1 FUCA2 HOXB13 IDH1 KDM6A KIF25 KLF9 KMT2C KMT2D MED12 MLH1 MSH2 MSH6 NCOR1 NKX3-1 OR4C12 PALB2 PCDH15 PIK3CA PMS1 PYHIN1 RAD51B RB1 RRAS2 SMARCA1 SMC1B SPOP TMPRSS2 TP53 ZFHX3 ZMYM3
Column: IJC-152-945-s002.xls-Supplementary_Table_S5-Unnamed_5
Caption: clearly multifocal cancer and available tissue samples from multiple foci (Patients 3‐7, Supplementary Table **S1**)  Supplementary Table S1. Patients and blood samples included in ULP‐WGS analysis of cfDNA. Forty blood samples from 40 patients with biochemical relapse were included in ultralow pass whole genome sequencing (ULP‐WGS). The tumor fraction was estimated from copy number analysis after ULP‐WGS. PSA, prostate specific antigen Supplementary Table S2. Clinical data for included patients, including information on recurrence and pathological stages, grade group and therapies. BCR, biochemical recurrence; cT, clinical tumor stage; ISUP, International Society of Urological Pathology; N stage, lymph node stage; PSA, prostate specific antigen; pT, pathological tumor stage Supplementary Table S3. Samples included in the analyses Supplementary Table S4. Genes included in gene panel for targeted sequencing, including capture size and selection criteria. Genes of interest was chosen after a literature review of relevant papers on both metastatic and primary prostate cancer (more information about the selection of included genes can be found in Supplementary methods). CN, copy number; CNA, copy number aberration Supplementary Table S5. Detected somatic mutations  Click here for additional data file

Paper: PMC10087486
